Paper: PMC5582236
Source: Rummagene, which extracts columns of genes from supplementary tables. Genes are given as human symbols even where the study used another organism, and not in the table's order.

Column: CCR3-5-1536-s001.docx-0-ARID1A
Caption: A panel of 35 genes was designed to identify important mutations for lymphomagenesis (Table **S1**)  Table S1. Next generation sequencing lymphoma panel  Click here for additional data file
Genes (46): B2M, TP53, IDH1, KRAS, STAT5B, CDKN2A, NOTCH1, GNA13, IDH2, DNMT3A, JAK3, FOXO1, CREBBP, MYC, ID3, RHOA, KMT2D, NRAS, ATM, MAP2K1, ALK, STAT6, NPM1, GNB1, JAK2, ITPKB, TET2, HRAS, TRAF3, PLCG1, SF3B1, BCL2, BIRC3, STAT3, TNFAIP3, CARD11, PIM1, EZH2, CXCR4, MAP4K4, CCND1, FBXW7, NOTCH2, CD79A, CD79B, BRAF

Column: CCR3-5-1536.nxml--Gene
Caption: For all samples, average depth in target regions was 619 (range **2**)  Next‐generation sequencing: variantsJAK3EZH2DNMT3ASTAT5BNRAS
Genes (5): NRAS, JAK3, DNMT3A, EZH2, STAT5B
